Paper: PMC8420050
Gene lists read by software from the paper's tables and supplementary files (Rummagene). Names were converted to human gene symbols, whatever the organism studied; row order is not kept.

Column: 13073_2021_958_MOESM2_ESM.xlsx-Table_S4_ddPCR_primers-Unnamed_1
Caption: protocol approved by the Stanford University School of Medicine Institutional Review Board (IRB-11886 and IRB-4849**2**)  Additional file 2. Supplementary Tables S1 – S20
Genes (7): VEGFA, ERBB2, MET, FGFR1, AURKA, CDK4, FLT3

Column: 13073_2021_958_MOESM2_ESM.xlsx-Table_S7_Gene_targets-Unnamed_1
Caption: protocol approved by the Stanford University School of Medicine Institutional Review Board (IRB-11886 and IRB-4849**2**)  Additional file 2. Supplementary Tables S1 – S20
Genes (84): FLG, STK11, NARS1, TCF7L2, AKT1, VEGFA, FBXW7, AXIN2, FLT3, PCDH10, AMER1, PIK3CA, RB1, TRPS1, STAT1, NRAS, MSH2, ESR1, FGFR2, CTNNB1, MSH3, FGFR3, TP53, ARID1A, ABL1, AURKA, MAPK1, ERBB2, MYC, CSF1R, VHL, TRRAP, TET3, TPTE, POLD1, EGFR, MARK3, EDNRB, PDGFRA, MAP3K1, APC, CDK4, GPC6, JAK2, SMAD4, MSH6, TET2, ERBB3, SRC, BRAF, MAP2K7, RAF1, PTEN, STAT3, PMS2, PLCG1, ATM, SOX9, JAK1, ARAF, MAPK8, ACVR1B, TGFBR2, CDKN2A, ERBB4, SMAD2, RET, HRAS, AKT2, MAP2K1, MAPK3, KRAS, KIT, POLE, MAP2K2, MLH1, MET, PRKCA, MTOR, WRN, TEP1, GLI3, FGFR1, ACVR2A

Column: 13073_2021_958_MOESM2_ESM.xlsx-Table_S15_Variant_annotation-Unnamed_2
Caption: protocol approved by the Stanford University School of Medicine Institutional Review Board (IRB-11886 and IRB-4849**2**)  Additional file 2. Supplementary Tables S1 – S20
Genes (73): TP53, ESR1, MTOR, PTEN, AURKA, GLI3, GPC6, AMER1, RET, ABL1, STK11, PMS2, MAPK8, TET3, ARID1A, ERBB2, AKT1, EGFR, CTNNB1, WRN, MLH1, SOX9, ACVR1B, FLT3, TCF7L2, TET2, NARS1, MAP2K2, FGFR2, FBXW7, AXIN2, FLG, EDNRB, MSH2, FGFR3, MSH6, TEP1, KIT, ACVR2A, BRAF, HRAS, PDGFRA, MAP3K1, CDKN2A, JAK2, TRRAP, CSF1R, SMAD4, ERBB3, PCDH10, PIK3CA, KRAS, SMAD2, APC, VEGFA, TGFBR2, JAK1, TRPS1, MARK3, MSH3, PLCG1, ATM, TPTE, AKT2, RB1, FGFR1, STAT3, NRAS, ERBB4, MET, RAF1, ARAF, MAP2K7

Column: 13073_2021_958_MOESM2_ESM.xlsx-Table_S19_Pyclone_biallelic-Unnamed_5
Caption: protocol approved by the Stanford University School of Medicine Institutional Review Board (IRB-11886 and IRB-4849**2**)  Additional file 2. Supplementary Tables S1 – S20
Genes (7): MSH3, TCF7L2, SOX9, CTNNB1, TEP1, MLH1, ACVR2A

Column: 13073_2021_958_MOESM4_ESM.txt--Gene
Caption: MSS per the sequencing analysis and the MSI PCR test. However, this CRC had 7**4**  Additional file 4. Log2 copy number ratio per gene from the targeted ultra-deep sequencing
Genes (82): CDKN2A, FGFR1, CTNNB1, NRAS, PTEN, FGFR3, SMAD4, MAP2K7, ACVR2A, JAK1, STK11, RAF1, MLH1, EDNRB, ABL1, ERBB2, TGFBR2, FLT3, RET, AKT2, TPTE, MYC, MAPK3, SOX9, MTOR, MSH6, SRC, MSH3, TRPS1, STAT3, MSH2, PDGFRA, ACVR1B, AXIN2, AMER1, GPC6, PIK3CA, TP53, ESR1, PMS2, EGFR, TET3, JAK2, SMAD2, TCF7L2, CSF1R, MAPK8, HRAS, ATM, PLCG1, WRN, FBXW7, TRRAP, ERBB3, MARK3, NARS1, GLI3, MAPK1, STAT1, TET2, AKT1, APC, ERBB4, MAP2K2, MAP3K1, MET, ARID1A, BRAF, RB1, PRKCA, AURKA, FLG, VEGFA, ARAF, PCDH10, CDK4, VHL, TEP1, FGFR2, KIT, KRAS, MAP2K1

Column: 13073_2021_958_MOESM3_ESM.xlsx-PrimerProbeSeq-Unnamed_2
Caption: Additional file 3. Sequences of OS-Seq primer probes
Genes (172): NF1, GPC6, STK11, APC, ESR1, TCF7L2, KMT2C, POLE, BRCA2, CLOCK, EDNRB, BRAF, EP300, RXFP2, MAPRE3, MAP2K7, NDUFC2, MAP3K1, CSF1R, ATM, NTRK1, SLC4A3, MYC, RNASEH2B, MDM4, GLI3, KDR, ERBB2, ERBB3, MYH11, SOX9, WRN, PIK3CA, HSP90AA1, ACVR1B, ELOA, AURKA, XPO5, PDGFRA, TMEM60, KRAS, AR, PMS2, CDK4, AIM2, ZBTB20, MLH3, JAK1, PIK3CG, ARAF, PIK3R1, BAX, MAPK8, POLD3, TRPS1, ABCC5, WDTC1, SLC35F5, SYCP1, CREBBP, PCDH10, MLH1, SEC63, SLC22A9, FAS, SRC, FGA, TEAD2, LARP7, SARNP, PIK3CB, VEGFA, MARK3, HPS1, OR7C1, ERCC5, TSC2, GLYR1, STAT3, MDM2, TET2, RET, PLCG1, RAD50, RAF1, MAP2K1, AKT2, AKT1, BRCA1, AXIN2, FLT3, CHD2, CDKN2A, CASP5, FGFR1, ZMYND8, TAF1B, CHEK1, ARID1A, NTRK3, MYO1A, OR51E2, WNK1, MSH6, MAPK3, BLM, MET, AMER1, REEP5, NRAS, FGFR3, PTCH1, CDH1, MTOR, TET3, ATR, TRMT10C, POLD1, XYLT2, ASTE1, ABL1, TRRAP, TGFBR2, PTEN, SMAD4, F13B, SLC23A2, KIT, VHL, PRKCA, LMAN1, ELAVL3, FBXW7, MSH2, EGF, NARS1, MBD4, TEP1, GART, CTNNB1, HRAS, RFC3, TPTE, RB1, TTK, TFAM, DNMT1, MAPK1, JAK2, MAP2K2, FLT3LG, RFX5, FLG, UVRAG, MSH3, ERBB4, TERT, COL1A1, PCNX2, PRDM2, ACVR2A, NOS3, GRB14, FGFR2, WASF3, EPHB2, SMAD2, TP53, EGFR, NOTCH1, STAT1, SRRT
